Paper: PMC9033245
Source: Rummagene, which extracts columns of genes from supplementary tables. Genes are given as human symbols even where the study used another organism, and not in the table's order.

Column: RA-011-D1RA02269E.nxml--Sample
Caption: Furthermore, the crystallite size of loaded TiO2 calculated using Scherrer's equation, as shown in **Table 1**  Collections of various parameters of CP and TiO2/CPsXRDbCPACP1ACP2ACP3ACP4ACP5ACP6ACP7
Genes (8): CP, ACP7, ACP1, ACP6, ACP5, ACP3, ACP4, ACP2
